Source: Rummagene, which extracts columns of genes from supplementary tables. Genes are given as human symbols even where the study used another organism, and not in the table's order.

Genes (6): TRPA1, TRPM3, TRPM8, TRPV1, TRPV2, TRPV4
Column: v1.xml-Table_2-Unnamed_0

Genes (7): TRPA1, TRPM7, TRPM8, TRPV1, TRPV2, TRPV3, TRPV4
Column: v1.xml-Table_3-Unnamed_0

Paper: PMC8137557
